Paper: PMC7484512
Source: Rummagene, which extracts columns of genes from supplementary tables. Genes are given as human symbols even where the study used another organism, and not in the table's order.

Column: fcell-08-00748.nxml--Name
Caption: relatively stable and often occurs at positions H3K4, HK9, H4K20, H4K27, H3K36, and H3K79 (**Table 2**)  Histone-lysine methyltransferase in the differentiation and function of pancreatic β cellsEHMT2 or G9aSETDB1SET7/9SET8PRC2SUV39H1KMT2D/MLL2KMT2C/MLL3KMT2B/MLL4NSD2EZH2
Genes (5): DNMT1, DNMT3A, DNMT3B, DNMT3L, TRDMT1

Column: fcell-08-00748.nxml--Genes
Genes (6): EZH2, KMT5A, NSD2, SETD7, SETDB1, SUV39H1
